Paper: PMC8585740
Source: Rummagene, which extracts columns of genes from supplementary tables. Genes are given as human symbols even where the study used another organism, and not in the table's order.

Column: Table1.XLSX-filtred_SNPs_indels-SYMBOL
Caption: Click here for additional data file
Genes (119): ABCA4, ADD2, AICDA, ALMS1, AMPD1, ANKRD50, BACH2, BDKRB2, CD46, CDH20, CENPVL1, CENPVL2, CFTR, CNTNAP3B, COL4A3, COPS3, CT45A1, CT45A2, CT45A5, CT45A7, CT45A8, CTAG1A, CTAG1B, CTSA, CTU2, DCAF8L2, DDT, DDTL, DNAJC30, DTNA, DUX4, E2F3, EDA, EFNB3, EIF3C, EMC7, F2RL1, FANCA, FBXO33, FLNB, GAS1, GBA1, GLI3, GOLGA6L7, GPN2, GRID1, H1-8, HERC1, HNRNPCL4, HSFX1, HSFX2, IL17RC, INAFM2, INPP4B, KAT6A, KCTD16, KIF7, KRT39, KRT7, LARS1, LMOD3, LOC100288966, LRRC37A, MARK4, MASP2, MC1R, MCCC2, MEGF6, MTFP1, MUC20, MUC3A, MUC5AC, MYO3A, NAGPA, NEB, NGLY1, NKTR, NOMO2, NPHS2, NPIPB11, OPN1MW3, OR4Q3, PEG10, PLEKHB1, PLEKHG1, POLR2A, PRICKLE2, PRR14, PRSS1, PTPN18, RAB26, RASD1, RPL34, SAMD1, SAXO1, SCEL, SHOX, SLC22A7, SLC9A3, SORD, SPATA31D4, SPDYE2, SURF6, TESK1, TMEM106B, TMEM235, TMEM87A, TNFRSF13B, TP53RK, TRIP10, TTC14, USP17L17, USP17L19, VPS13B, ZBTB11, ZNF598, ZNF610, ZNF705D, ZSWIM6

Column: Table1.XLSX-filtred_SNPs_indels-genename
Caption: Click here for additional data file
Genes (104): ABCA4, ADD2, AICDA, AMPD1, ANKRD50, BACH2, BDKRB2, CD46, CDH20, CENPVL1, CENPVL2, CNTNAP3B, COL4A3, COPS3, CT45A1, CT45A2, CT45A5, CT45A7, CT45A8, CTAG1A, CTAG1B, CTU2, DCAF8L2, DDTL, DNAJC30, DTNA, DUX4, E2F3, EDA, EFNB3, EIF3C, EMC7, F2RL1, FBXO33, FLNB, GAS1, GBA1, GLI3, GOLGA6L7, GPN2, GRID1, H1-8, HERC1, HNRNPCL4, HSFX1, HSFX2, IL17RC, INAFM2, INPP4B, KAT6A, KCTD16, KIF7, KRT39, KRT7, LMOD3, LRRC37A, MARK4, MASP2, MCCC2, MEGF6, MUC20, MUC3A, MUC5AC, MYO3A, NAGPA, NEB, NKTR, NOMO2, NPHS2, NPIPB11, OPN1MW3, OR4Q3, PLEKHB1, PLEKHG1, PRICKLE2, PRR14, PRSS1, PTPN18, RAB26, RASD1, RPL34, SAMD1, SAXO1, SCEL, SHOX, SLC22A7, SLC9A3, SPATA31D4, SPDYE2, SURF6, TESK1, TMEM106B, TMEM235, TMEM87A, TNFRSF13B, TP53RK, TRIP10, TTC14, USP17L17, USP17L19, ZBTB11, ZNF610, ZNF705D, ZSWIM6
